Paper: PMC12587820
Gene lists read by software from the paper's tables and supplementary files (Rummagene). Names were converted to human gene symbols, whatever the organism studied; row order is not kept.

Column: IENZ_40_2579675.nxml-Table_2-Compound
Genes (5): F8, F2, F7, F3, ATP5PF
